Paper: PMC10752586 (part 3 of 3)
Gene lists read by software from the paper's tables and supplementary files (Rummagene). Names were converted to human gene symbols, whatever the organism studied; row order is not kept.

Column: elife-87751-fig1-data2.xlsx-14v_v_16v-Unnamed_21
Caption: Seasonal MBH gene ontology analyses
Genes (7): ADIPOQ ADRA2B ARPC5 COL9A2 MAP3K3 PDGFC STARD13

Column: elife-87751-fig1-data2.xlsx-14v_v_16v-Unnamed_22
Caption: Seasonal MBH gene ontology analyses
Genes (5): GSK3A MAP3K4 PTAFR RPS6KA2 SH2D2A

Column: elife-87751-supp2.xlsx-Sheet1-Supplementary_File_2
Caption: samples were run in duplicate. PCR primer sequences and annealing temperatures are described in **Supplementary file 2**  Quantitative PCR primer and parameter
Genes (13): BMAL1 DIO2 DIO3 DNMT3A DNMT3B GAPDH GNRH1 MEF2A MEF2D OPN5 PER3 POMC PRL
